Source: Rummagene, which extracts columns of genes from supplementary tables. Genes are given as human symbols even where the study used another organism, and not in the table's order.

Genes (7): CCDC146, F5, GYPA, NAT8, PDE4DIP, RPS6KA2, ZNF519
Column: 12920_2020_Article_860.nxml--Closest_gene
Caption: control and filtering 5 378 539 SNPs were used for further testing in each T**2**  Susceptibility loci associated with type 2 diabetes mellitus complicationsGYPALOC105371557PDE4DIPNAT8F5RPS6KA2ZNF519CCDC146

Paper: PMC7802349
